Paper: PMC7844310
Source: Rummagene, which extracts columns of genes from supplementary tables. Genes are given as human symbols even where the study used another organism, and not in the table's order.

Column: fbioe-08-619914.nxml--Gene_name
Caption: 7500-fast, Applied Biosystems using SYBR green master mix (Applied Biosystems) and porcine specific primers (**Table 2**)  List of specific primers for real time PCRB2M18SACANSOX9CDH2COL1COL2COLXRUNX2
Genes (5): CDH2, SOX9, ACAN, B2M, RUNX2
